Paper: PMC5570950
Source: Rummagene, which extracts columns of genes from supplementary tables. Genes are given as human symbols even where the study used another organism, and not in the table's order.

Column: 41598_2017_10175_MOESM3_ESM.xls-3935-rare_exonic_variants-Gene_refGene
Caption: variants at each filtering step and in each region of linkage while Supplementary datasets **S2**  Supplementary dataset 2
Genes (600): EHD4, CADM1, S1PR5, DBH, FTMT, CCSAP, CGREF1, PVRIG, LRRC8C, AHNAK2, QRICH2, RANBP17, ZNF362, GYPC, ZNF814, NLRP2, FXYD3, CNTNAP3, FSTL3, CIZ1, SPATA18, GOLGA8A, ZBTB49, SHANK1, MACF1, SNX19, MUC17, SERPINB2, HLA-DQA1, PLA2G4F, CERS5, ARHGEF10L, ZNF705A, EMILIN2, GLYR1, KIAA1671, ZSCAN4, LIPE, ZNF534, SIGLEC12, TP73, FRG2B, BRD4, MTRES1, ERCC6, PRH2, ZNF717, ADGRV1, EEPD1, OR2T8, TGOLN2, PARP4, PPP1R16A, NCOR2, ACLY, IRX3, ACAD11, SVIL, NFRKB, SPATA31F1, ADAMTSL1, COQ10A, N4BP1, PDLIM7, COL11A2, PF4V1, GRN, DMWD, OR13C5, MUC6, SLC26A1, OR2T33, LILRB4, EMCN, FADS1, XRRA1, GPR21, KPRP, OR7A5, ADGRB1, ZNF234, HYDIN, TMPRSS13, MAST4, CERCAM, ZNF699, RASGRP4, ZFR2, FAM110B, ZNF107, TBX1, PBXIP1, HRAS, AP2A1, S1PR2, ZNF462, SOCS5, OTOA, SPAG8, MUC4, SPIB, TNFRSF10A, HAVCR1, TENM4, CAP1, MAP1A, KRTAP1-3, TUBA8, VPS51, ZNF701, PCDHAC2, TEAD2, PLIN3, POM121, CD163L1, SMG7, SERPINA5, PRODH2, ZNF141, ZER1, KMT2D, KRTAP9-2, HAUS3, C16orf96, PLIN4, KIR3DL3, PCNT, BAIAP2, POU3F2, NOTCH1, OR2H2, CBFA2T3, DMKN, LRRC3C, GOT1L1, DUOXA2, ESRRA, SLC2A3, FAM131C, IL4R, ZNF417, SFI1, TRIM43B, IGSF3, IL4I1, PEX5, AIRE, SCN5A, USP42, SEC14L3, PTPN23, SLC2A2, HELB, CACNA1A, PLEKHS1, PSD4, MCM9, EXD1, POLE2, STRA6, POLD1, TTF1, EPS8, BARD1, EDIL3, PXDC1, BTBD17, RBPJL, TMEM243, GYPB, MAP7, CDIN1, NANOS1, RNF133, TACC2, PRG4, NMRAL1, PDPR, LRRC37B, MAP3K6, SRGAP3, ARHGAP19, PPP1R10, NSUN7, AK8, SERPINI2, FKBP6, ZNF385C, TMCO5A, TAF6, RUSC2, MICAL1, HAPSTR1, NMUR1, PCDH18, ZNF841, SEMA7A, SLFN14, PDE1C, ATG2A, CRYBG2, SHCBP1L, FAM174B, ZDHHC11, SDAD1, MYO1C, ZNF99, ZNF257, ARHGAP9, DNAH1, WDR1, GIGYF2, XAB2, TMC6, FAAH, KCNH6, TRIOBP, EYA4, DISP2, CSPP1, EME2, OSBP2, KANK3, LMOD2, CRTC3, MYRF, GBP2, CCT6B, OR2H1, ATN1, RANBP3, CLHC1, MGLL, EVC, NFASC, GGT1, AMN, RREB1, KRTAP10-9, ZNF678, FLG, FER1L6, PXDN, MPDZ, SMPD4, TCF3, CLCNKA, XKR3, PEAR1, PACS2, MND1, NRG1, ZNF77, ARHGEF11, TMEM87A, ABCA4, CDHR3, OR2T11, BUD13, KIF7, DLG4, ADGRL1, GFOD2, FN1, DVL2, SPAG11B, ZFHX2, CD164L2, LRRC43, MOCOS, ZNF737, CEBPA, SSH1, SNX1, MTMR7, PMPCA, BTBD7, HSP90AA1, TET2, NCOA6, SF3A2, SRARP, KIR2DL4, MIDN, MC4R, DIS3L2, APOH, SPATA13, UMODL1, ZNF732, KNL1, CDC27, IGFN1, BSN, HERC6, FRG1, FRG2C, PHOSPHO1, C16orf89, H6PD, ERN2, ZNF705G, ENO4, ANGPTL7, SYNRG, POTED, PPM1N, MRTFB, CACNA1S, MAPT, PYCR3, PTPRJ, LRRN4CL, SCYL1, JAK3, NINL, PTPRN, SHB, CAMK2G, ZNF658, PRSS53, NCAN, NBPF10, ALDH18A1, SAA1, OR4K17, STAB2, ZBTB16, FSTL5, KIR2DL1, CDAN1, FREM2, C3, PLBD1, AHI1, ERICH6B, SLC2A8, KIR3DL2, IL11, GPI, NEFM, SIRPA, TTYH1, FNBP4, CES1, SARM1, STAB1, POMZP3, TAF1B, ELMO3, TPSB2, CEP131, DIDO1, OR11H2, FAT3, OBSCN, ZC3H12A, CPT2, PCM1, CELSR2, TRPV1, ZNF57, ADAM21, FAM185A, KNDC1, OR8B2, ACBD3, LMOD1, TPTE, ADAMTSL4, PSG1, PRAM1, SBF1, PRRC2A, MEFV, MEGF10, HRC, ADAM33, CNR2, NIPA1, IFNA13, SPDYE3, MGME1, C5orf52, YIPF7, MED23, FADS2, OXER1, KPNA3, CCT3, SDC1, OR2T2, TCN2, IQSEC3, ANXA8L1, FAM181B, HLA-DQB2, KCTD20, CUBN, MUCL3, OR2T12, BACH1, MDC1, POTEC, ANO2, DUOX1, SLC25A23, CNTNAP3B, ACOT11, USP36, KDM2A, FCRL1, TG, CLUH, GTPBP4, H1-7, SCN4A, SIGLEC10, FSCB, SULF1, MUC2, HIVEP3, LCE2D, FLRT1, MUC20, PRAMEF1, MYOF, GPRC5B, SATB2, QPCTL, ITSN2, ATXN2L, ANKRD36, HCAR2, TET3, CNTN5, HLA-B, RAB13, ZNF580, ZNF587, NECTIN1, EDNRA, DST, SPINK5, GRPEL1, LCN6, CCDC70, TCHH, BAG6, PLCD1, KRTAP4-7, NISCH, CFAP65, EIF2B2, PIEZO2, HSF1, CARD11, PTPRN2, KRTAP5-6, SLC22A25, SLC4A2, TRAPPC9, HLA-DOB, CNST, KATNAL1, DENND3, FAM186A, GLP1R, PDZD8, SLC35B3, SSC5D, KDM4E, NOMO1, DNAH7, PSMD2, RABL6, GASK1A, MAP2K3, PDE4DIP, SENP5, FFAR3, TARBP2, FREM3, OR4M2, NUDT14, TUBGCP6, CAPN13, H1-2, UTS2R, SDHAF3, CYP4A11, ZNF208, WASHC2C, CDCP2, PCDHB10, MEIG1, WDR17, OTUD4, RIPOR1, TSC1, MTCL1, TPSAB1, KLHL38, MTUS2, TMEM40, NEURL1, OAS1, ZNF319, CUL9, KRT1, STXBP5, PZP, CFTR, SLC19A1, BLTP1, TMEM176A, KRTAP5-5, ATP13A3, KCNA2, ADAM12, TCAF2, SEH1L, BCLAF1, BRCA1, PPP1R21, OR2T34, WDR76, PRB1, TNS3, ZNF91, FIGN, SPRR3, ATAD3B, KRTAP1-1, MUC21, SIGLEC11, ICAM4, SLC16A11, LASP1, TANC1, OR4Q3, UBR1, HIVEP1, APCDD1L, PSRC1, HLA-C, GLI3, PCLO, HCAR3, PHLPP2, SEMA4C, CTNNAL1, ZNF875, ST6GALNAC6, PER3, PTPRS, ERVV-1, GRIN3B, MYBPC3, ANKLE2, SEZ6L2, FUT5, GPRIN2, CTBP2, ALS2CL, ARHGEF28, PPP6R2, GCN1, HRG, RNF34, ERBB3, EHD1, PER1, COQ3, TBX20, GLUL, PTPRT, RGS2, PPP1R13L, WNT8B, TYW1, CIDEA, OR4C3, TMEM232, GCNT3, LAMC2, ZNF266, C1QTNF9, KRTAP10-5, KLRC2, HPSE, KRTAP4-11, FAM53B, ANXA11, FCGBP, CAPZA3, DHH, KRTAP10-1, IGSF9B, CYP4F2

Column: 41598_2017_10175_MOESM3_ESM.xls-3935-linkage_regions_only-Unnamed_6
Caption: variants at each filtering step and in each region of linkage while Supplementary datasets **S2**  Supplementary dataset 2
Genes (11): ZNF99, ZNF91, ZNF737, ZNF257, GGT1, NCAN, SERPINB2, BLTP1, ZNF208, CLHC1, JAK3

Column: 41598_2017_10175_MOESM4_ESM.xls-3821-rare_exonic_variants-Gene_refGene
Caption: each filtering step and in each region of linkage while Supplementary datasets S2 and **S3**  Supplementary dataset 3
Genes (357): OAS1, WDR90, OR4M2, CARD11, HERC5, RP1L1, MATN3, PRSS1, TNS1, LCE1A, OR2T8, ASPH, C1QTNF8, CERS5, KLRC3, FAAP20, MTUS2, EDIL3, SNX19, DHX57, FAM185A, NCAN, SHB, SLC25A17, TAF1C, SPATA6L, SETX, HELB, PPP1R16A, ZDHHC11, CAMTA1, NOTCH1, MUC4, PEX5, TMEM243, KRTAP10-4, TNRC18, S1PR5, ZNG1F, MGME1, SAA1, APOH, OR2L5, ZNF569, IL2RB, FSCB, BOK, TPSB2, KLRC2, NBPF20, GLP1R, DNA2, LILRB3, KDM4B, PCDHGC4, PHOSPHO1, CNTN5, DUOXA2, S1PR2, TAS2R43, SHC2, SPATA31F1, KDM4E, AHI1, KRT6B, RYR3, LASP1, EYA4, CROCC, TAF4, MCTP1, SETDB2, TDRD15, PRSS53, CLEC18B, ZNRF3, JPH2, SLC10A7, OR4A16, FAT3, TTF1, NPAT, MUC3A, NINL, RBFOX2, MTRES1, MUC12, MYOM1, VPS52, KCNA2, KCNC3, NBPF8, KRTAP10-6, MND1, RCC1L, TAF6, STXBP5, TPSAB1, COL5A3, DHX16, TOP3B, PRAMEF17, CCT3, ADAMTSL1, AGAP3, ACBD3, ZNF266, RANBP17, HMCN1, ADAMTS17, POTEH, CARD10, TMEM54, LRRC8C, ITPRID1, CIZ1, PLEC, ZFHX2, KLF16, PARP4, FRAS1, CDCA2, DDX49, UNC5CL, STRN4, CELSR2, OR13C5, MC4R, UBR1, OR2T12, KLHL35, ANKLE1, MAP2K3, PCDHGB4, ATP11A, SARM1, HCAR2, GLI3, OR5D16, LRRC37A3, SALL3, OR11H2, PRKCE, TRIM49C, QNG1, PALLD, PCDHB10, KCNRG, OR2T2, CACNA1B, SLFN14, AQP12B, IGSF9B, CCP110, HNRNPCL2, SLC35G4, HIRIP3, NCF2, OR5M8, SDHAF3, ENTPD2, PLIN4, GOLGA8N, ACOT11, SORD, POLE, PGM2, ZNF705A, NFASC, CERCAM, DDX59, GCNT3, OR5J2, ERCC6, GOLGA8H, GLYR1, PSPH, DFFA, PSRC1, SENP5, ZNF831, WASHC1, SMPD4, ADGRV1, KRT78, CTAGE4, MAST4, FOXO6, GMEB1, GCN1, MUC20, FOXD4L1, IFT70A, GPR21, KRT1, TTN, MICAL1, ACAD11, CCDC74A, GRN, ZNF717, CDH4, LIPN, ABCA4, PKHD1L1, TACC2, KLHL30, HRNR, PDE4DIP, KAT2B, PMFBP1, ST6GALNAC6, TTC21A, PMPCA, GPSM1, FLG, NCOA3, ATP7B, EEF2K, OR2T27, SCN2A, MYT1, PLB1, IL17RD, MPEG1, GOLGA8R, KLLN, C1QA, BTN3A1, NPIPB5, HCAR3, SLC2A2, NR1D2, HAUS3, OR13C2, CDHR3, STK40, PKD1, CAPZA3, OBSCN, RANGAP1, CCSAP, OR4C3, EME2, GABRR2, QPCT, GAS2L1, NOMO1, RNF34, RGPD3, INTU, NOL4, SIGLEC11, MEIG1, CSPP1, ADAM12, DST, ZNF286A, GOLGA8A, NR1H3, MXRA7, CIDEC, MGLL, RLN2, IFT88, SYNRG, TAS2R31, CYP2D6, SERPINB12, COL6A2, ADAM21, PANK1, DNAH7, KRTAP9-6, SSH1, POTEI, PRAMEF1, OR2L8, ATP13A3, WDR1, RAB13, GSTO2, OR8B3, ASPHD1, HLA-DRB1, PCLO, ZNF23, SH3RF3, COQ3, AHNAK2, SIRPA, PKP3, ANO2, OR8B2, PTGR1, ABL1, SULF1, MUC5B, PI16, GON4L, RAP1GAP, FAM186A, USP17L7, FOXD4L3, RFPL4A, FAT2, FCGBP, ZNF584, NBPF11, CRTC3, FOXE3, LAMC2, BDKRB1, COLGALT1, C16orf96, TNS3, ACOT2, ZNF891, PRAMEF2, HAAO, GXYLT1, GOLGA6L2, ARSJ, LMOD1, NRG1, GBP2, CUBN, EPPK1, C1QTNF9, BARD1, PER3, FTMT, OR2T35, HLA-DRB5, RNF133, TIAM2, OR5B17, RIMBP3, STAB2, ZC3H4, TBC1D32, DNAH1, GPRIN2, PBXIP1, NBPF10, KASH5, TMEM191C, HLA-A, THBS2, WDR17, MAPT, TSSK1B, ADAMTS4, DDX10, DNAH6, SLC35B1, BRSK2
